Paper: PMC10942353 (part 3 of 9)
Source: Rummagene, which extracts columns of genes from supplementary tables. Genes are given as human symbols even where the study used another organism, and not in the table's order.

Column: media-2.xlsx-SAP30L-TABLE_S2F
Genes (1705): AAAS, AASDH, AASS, AATF, ABCB7, ABCC4, ABCF1, ABCF2, ABHD14B, ABR, ACAA2, ACADM, ACADSB, ACAT1, ACAT2, ACBD3, ACIN1, ACLY, ACO2, ACOT8, ACOT9, ACTA2, ACTB, ACTBL2, ACTC1, ACTL6A, ACTN1, ACTN4, ACTR1A, ACTR1B, ACTR2, ADAMTSL2, ADAR, ADD1, ADISSP, ADNP, ADSS2, AFDN, AFF4, AFG2A, AFG2B, AFG3L2, AHCYL1, AHCYL2, AHNAK, AHSA1, AHSG, AIDA, AIFM1, AIMP1, AIP, AKAP12, AKAP17A, ALDH18A1, ALDH1B1, ALDH1L2, ALDH2, ALDH3A2, ALDH4A1, ALDH6A1, ALDH7A1, ALDOA, ALG1, ANAPC7, ANK3, ANKHD1, ANKRD17, ANP32A, ANP32B, ANP32E, ANXA1, ANXA11, ANXA2, ANXA3, ANXA5, ANXA6, AP3B1, AP3D1, AP3M1, AP3S1, APBB1, APIP, APOA1, APOA2, APOC3, APOH, APOL2, APRT, AQR, ARAF, ARCN1, ARF1, ARF4, ARF5, ARG1, ARHGDIA, ARID1B, ARID3C, ARID4A, ARID4B, ARK2N, ARL1, ARL2, ARL6IP4, ARL8B, ARMC6, ASH2L, ASNS, ASPH, ATAD2, ATAD3A, ATE1, ATIC, ATL1, ATL2, ATM, ATP1A1, ATP2A2, ATP2B4, ATP5F1A, ATP5F1B, ATP5F1C, ATP5IF1, ATP5MG, ATP5PD, ATP6V1A, ATP6V1B1, ATRX, ATXN10, ATXN2, AUP1, AURKB, AZGP1, B4GAT1, BACC1, BAG2, BAG6, BAHCC1, BASP1, BAX, BBX, BCAT2, BCCIP, BCKDHA, BCKDHB, BCKDK, BCLAF1, BLMH, BLOC1S3, BOLA2B, BOP1, BPIFA1, BPIFB1, BRD2, BRD3, BRD3OS, BRD4, BRD9, BRMS1, BRMS1L, BRPF1, BSG, BTAF1, BTF3, BTF3L4, BUD13, BZW1, BZW2, C11orf58, C12orf43, C12orf57, C1QBP, C1orf226, C1orf35, C1orf52, C2orf68, C3, C9orf40, CACTIN, CACYBP, CAD, CALM2, CALML5, CALR, CALU, CAMP, CAND1, CAND2, CANX, CAP1, CAPG, CAPNS1, CAPZA1, CAPZA2, CAPZB, CARHSP1, CARMIL1, CASP14, CAT, CBLL1, CBX1, CBX2, CBX3, CBX4, CBX5, CC2D1A, CC2D2B, CCAR1, CCDC33, CCDC43, CCDC47, CCNK, CCNT1, CCT2, CCT3, CCT4, CCT5, CCT6A, CCT7, CCT8, CDC37, CDC42BPA, CDC42EP1, CDK1, CDK11B, CDK12, CDK5, CDK9, CDKAL1, CDKL5, CDKN2A, CDSN, CDV3, CEACAM6, CEACAM8, CEBPZ, CELSR2, CENPF, CENPH, CERT1, CETN2, CETN3, CFAP20, CFDP1, CFH, CFL1, CHAF1B, CHCHD4, CHD1, CHD3, CHD4, CHD8, CHERP, CHP1, CHRAC1, CHTOP, CIAO1, CIAO2B, CIRBP, CIRSR, CIZ1, CKB, CKMT1A, CLASP2, CLASRP, CLINT1, CLN6, CLNS1A, CLPTM1L, CLPX, CLTA, CLTB, CLTC, CNBP, CNIH4, CNP, COA6, COG3, COIL, COMMD3-BMI1, COMT, COPA, COPB1, COPB2, COPE, COPG1, COPG2, COPZ1, COQ8A, COQ8B, COX4I1, COX5A, COXFA4, CP, CPNE3, CPSF1, CPSF2, CPSF3, CPSF4, CPSF6, CPSF7, CPVL, CREB5, CRKL, CS, CSE1L, CSNK2A1, CSNK2A2, CSNK2B, CSTA, CSTB, CSTF2, CTH, CTNNB1, CTNND1, CTPS1, CTPS2, CTSB, CTSC, CTSD, CTSG, CTTN, CUL4B, CUTA, CWC15, CWC25, CWC27, CWF19L2, DAGLB, DARS1, DARS2, DBN1, DCAF16, DCAF7, DCAF8, DCD, DCLK1, DCP1A, DCP1B, DCP2, DCTN2, DCTPP1, DCXR, DDA1, DDB1, DDX1, DDX10, DDX17, DDX19B, DDX20, DDX23, DDX24, DDX31, DDX39B, DDX3X, DDX41, DDX42, DDX46, DDX6, DECR1, DEFA1B, DEK, DENR, DFFA, DGKD, DGKZ, DHX15, DHX16, DHX38, DHX8, DHX9, DIDO1, DIMT1, DIP2A, DKC1, DLAT, DLD, DLST, DMBT1, DNAJA1, DNAJA2, DNAJA3, DNAJB1, DNAJB11, DNAJB6, DNAJC10, DNAJC12, DNAJC21, DNAJC7, DNAJC8, DNAJC9, DNM1L, DPF2, DPM1, DPY30, DPYSL2, DR1, DRAP1, DROSHA, DSC1, DSC3, DSG1, DSG2, DSP, DTD1, DUT, DVL2, DVL3, DYNC1H1, DYNC1I2, DYNC1LI1, DYNC1LI2, DYNLL1, DYNLL2, DYNLRB1, DYRK1A, EARS2, ECHDC1, ECHS1, ECI1, ECPAS, EDC4, EDEM3, EDF1, EED, EEF1A1, EEF1A2, EEF1B2, EEF1D, EEF1E1, EEF1G, EEF2, EFHD1, EFTUD2, EIF1, EIF1AD, EIF1AX, EIF2B4, EIF2B5, EIF2S1, EIF2S2, EIF2S3, EIF3A, EIF3B, EIF3C, EIF3D, EIF3E, EIF3F, EIF3G, EIF3I, EIF3L, EIF3M, EIF4A1, EIF4A2, EIF4A3, EIF4B, EIF4EBP1, EIF4H, EIF5, EIF5A, EIF5B, EIF6, ELAC2, ELANE, ELAVL1, ELL, ELOA, ELOB, ELOC, ELOF1, ELP1, EMD, ENAH, ENO1, ENO3, ENY2, EPB41L2, EPRS1, ERAL1, ERC1, ERH, ERICH1, ERP29, ERP44, ESD, ESF1, ETFA, ETFB, EXOSC3, EZR, F2, FABP5, FAHD1, FAM120A, FAM133B, FAM50A, FANCD2, FANCI, FAR1, FARS2, FARSA, FASN, FASTKD4, FASTKD5, FAT3, FBL, FBN1, FBN2, FBN3, FBXL19, FBXO3, FBXW11, FDFT1, FECH, FGA, FGB, FH, FIP1L1, FKBP4, FKBP8, FLNA, FLNB, FOXC1, FOXK1, FOXK2, FRA10AC1, FRG1, FTO, FTSJ3, FUBP1, FUBP3, FUCA1, FUCA2, FXR1, FXR2, GAA, GALK1, GANAB, GAPDH, GARRE1, GART, GATA6, GATAD1, GATAD2B, GCAT, GCC2, GCDH, GCFC2, GCN1, GDI2, GEMIN4, GEMIN7, GFPT1, GGA1, GGCT, GGH, GGT7, GID8, GIGYF2, GLA, GLO1, GLOD4, GLS, GLUD1, GLYR1, GMPPA, GMPS, GNAS, GNB1, GNL1, GNL3, GOLGB1, GOT2, GPALPP1, GPATCH1, GPATCH2, GPATCH8, GPI, GPKOW, GPN1, GPRASP2, GPX1, GPX4, GRAMD1A, GRB2, GRHPR, GRID2, GRN, GRWD1, GSDMA, GSN, GSPT1, GSR, GSTO1, GSTP1, GTF2A1, GTF2E2, GTF2F1, GTF2F2, GTF3C3, GTPBP3, GYG1, H1-10, H1-2, H2AC11, H2AC18, H2AC6, H2AX, H2AZ1, H2BC17, H2BC18, H3-3B, H3C14, H3C7, H4C16, HACD3, HACL2, HADH, HADHA, HADHB, HAGH, HAT1, HAX1, HBA1, HBB, HBP1, HCFC1, HDAC1, HDAC2, HDGF, HDGFL2, HDGFL3, HDHD5, HEATR6, HEXB, HEXIM1, HGH1, HIBADH, HIGD1A, HINT1, HIRIP3, HJURP, HK1, HLA-A, HLA-C, HMGA1, HMGA2, HMGB1, HMGB2, HMGB3, HMGN5, HMGXB4, HMOX2, HNRNPA0, HNRNPA1, HNRNPA2B1, HNRNPA3, HNRNPAB, HNRNPC, HNRNPD, HNRNPDL, HNRNPF, HNRNPH2, HNRNPH3, HNRNPK, HNRNPLL, HNRNPM, HNRNPU, HNRNPUL1, HP1BP3, HPD, HPRT1, HSBP1, HSD17B10, HSD17B12, HSD17B4, HSDL2, HSP90AA1, HSP90AB1, HSP90B1, HSPA1B, HSPA2, HSPA4, HSPA6, HSPA8, HSPA9, HSPB1, HSPD1, HSPE1, HSPH1, HTATSF1, HTRA2, HUWE1, HYOU1, IARS1, IARS2, IBA57, ICMT, IDH2, IDH3A, IDH3B, IFRD1, IGBP1, IGF2BP1, IGF2BP2, IGF2BP3, IGSF1, IK, ILF3, IMPDH2, INA, ING1, ING2, INTS3, IPO11, IPO4, IPO5, IPO7, IPO8, IPO9, IQGAP2, IQSEC1, IRS4, ISOC2, ITGAM, ITGB2, ITIH1, IVD, IWS1, JMJD6, JPT1, JUP, KAT7, KATNB1, KCMF1, KCTD12, KCTD15, KDM1A, KDM3B, KHDRBS1, KHSRP, KLHDC4, KPNA1, KPNA2, KPNA3, KPNA6, KPNB1, KPRP, KRI1, KRTAP13-1, KRTAP13-2, KRTAP3-2, KRTAP4-2, KRTAP4-4, KRTAP4-8, KRTAP9-2, KRTAP9-3, KTN1, L2HGDH, LAMC1, LAMP1, LARS1, LAS1L, LBR, LCN2, LCP1, LDHA, LDHB, LENG8, LGALS3, LGALS3BP, LGALS7, LGMN, LIG1, LIMK2, LIN7A, LKAAEAR1, LMF2, LMNB1, LOC102724023, LOC102724594, LONP1, LRPPRC, LRRC15, LRRC47, LSG1, LSM2, LSM8, LSP1, LSR, LTA4H, LTN1, LTV1, LUC7L, LUC7L2, LUC7L3, LYPLAL1, LYVE1, LYZ, MACROD1, MAGOH, MAK16, MANF, MAP1B, MAP4, MAPRE1, MARCKS, MARCKSL1, MAT2A, MAX, MBD4, MCCC2, MCM2, MCM3, MCM4, MCM5, MCM6, MCM7, MCTS1, MDH1, MDH2, MDM2, MDN1, ME2, MEAF6, MED1, MED23, MED4, METTL13, METTL15, METTL3, MFAP1, MICOS13, MIER1, MIF, MLF2, MLH1, MLLT11, MMP24OS, MMP9, MMS19, MNDA, MOGS, MPP2, MRFAP1, MRI1, MRPL10, MRPL12, MRPL22, MRPL41, MRPS31, MRPS35, MRPS9, MRTO4, MSH2, MSH6, MSI1, MSI2, MSRB2, MTERF1, MTHFD1, MTHFD2, MTPAP, MTPN, MTREX, MUC5B, MXI1, MYBBP1A, MYCBP, MYH10, MYH11, MYH14, MYH9, MYL12A, MYL12B, MYL6, MYL6B, MYO19, MYO1B, MYO1C, MYO1D, MYO1E, MYO5A, MYO6, MYO9B, MZT2B, NAA10, NAA15, NACA, NACA2, NAF1, NAMPT, NAP1L1, NAPRT, NASP, NCAPD3, NCAPG2, NCBP1, NCBP2, NCBP3, NCCRP1, NCOA5, NDUFA5, NDUFA8, NDUFAF4, NDUFB10, NDUFB4, NDUFS1, NDUFS2, NDUFS3, NDUFS8, NEFL, NEFM, NEK7, NELFB, NELFCD, NELFE, NF1, NGDN, NHERF1, NIPSNAP1, NIPSNAP2, NIT1, NKAP, NKAPD1, NKTR, NME1, NME1-NME2, NMT1, NOC3L, NOC4L, NOL10, NOL9, NOLC1, NONO, NOP56, NOP58, NOPCHAP1, NOXA1, NPEPPS, NPM1, NPM3, NRDE2, NRP1, NSF, NSRP1, NSUN2, NT5DC2, NTPCR, NUBP2, NUBPL, NUCKS1, NUCLEOLIN, NUDC, NUDT21, NUDT5, NUFIP2, NUMA1, NUP107, NUP133, NUP160, NUP188, NUP205, NUP214, NUP62, NUP85, NUP93, OAT, OCLN, OLA1, OLFM4, ORC3, OXCT1, P3H1, P4HA1, P4HA2, P4HB, PA2G4, PABIR2, PABPC1, PABPC4, PACSIN2, PAGR1, PALD1, PANK4, PAPOLA, PAPSS1, PARP1, PARS2, PASK, PAWR, PAXBP1, PC, PCBP1, PCBP2, PCBP3, PCID2, PCK2, PCMT1, PCNA, PDAP1, PDCD10, PDCD2L, PDCD4, PDCD6, PDHB, PDHX, PDIA3, PDIA4, PDIA6, PDK1, PDK3, PDS5B, PDXDC1, PEF1, PEG10, PELO, PEPD, PES1, PEX1, PEX19, PEX3, PFAS, PFDN4, PFDN5, PFKL, PFKM, PFKP, PFN1, PFN2, PGAM1, PGD, PGK1, PGLYRP1, PGRMC1, PHAX, PHB2, PHF23, PHF5A, PHF6, PHGDH, PHRF1, PIH1D1, PIN1, PIN4, PIP, PIP4K2A, PIP4K2B, PIP4K2C, PITHD1, PKM, PKP1, PKP2, PLD3, PLD4, PLEC, PLOD1, PLOD3, PLS1, PLS3, PMS1, PNKD, PNMA2, PNN, PNP, PNPO, POGLUT3, POLD1, POLD2, POLD3, POLDIP2, POLE, POLE3, POLI, POLR1C, POLR1F, POLR2A, POLR2B, POLR2C, POLR2E, POLR2J3, PON2, POTEE, PPA1, PPA2, PPAN-P2RY11, PPIA, PPIB, PPIF, PPIG, PPIH, PPIL3, PPIL4, PPM1G, PPP1CB, PPP1R11, PPP1R12A, PPP1R7, PPP1R8, PPP2CA, PPP2R1A, PPP2R2A, PPP2R2D, PPP6C, PPP6R1, PPP6R3, PPT1, PQBP1, PRDX1, PRDX2, PRDX3, PRDX4, PRDX5, PRDX6, PRKAR1A, PRKAR2A, PRKCSH, PRKDC, PRKRIP1, PRMT1, PRMT5, PRP4K, PRPF19, PRPF38A, PRPF38B, PRPF39, PRPF4, PRPF40A, PRPF6, PRPF8, PRPS1, PRPSAP2, PRRC2A, PRTN3, PSAP, PSAT1, PSIP1, PSMA1, PSMA2, PSMA3, PSMA5, PSMA7, PSMB2, PSMB6, PSMC1, PSMC2, PSMC3, PSMC4, PSMC5, PSMC6, PSMD1, PSMD10, PSMD11, PSMD12, PSMD13, PSMD14, PSMD2, PSMD3, PSMD5, PSMD6, PSMD7, PSMD8, PSMD9, PSME3, PSME3IP1, PSMF1, PSPC1, PTBP1, PTGES3, PTMA, PTPMT1, PTPN11, PTPRG, PUF60, PUS1, PYCR1, PYCR2, PYCR3, QRICH1, QTRT2, RAB1B, RAB28, RABL6, RAC2, RACK1, RAD21, RAD23A, RAD23B, RAD50, RAN, RANBP1, RANBP2, RANBP3, RANBP9, RANGAP1, RARS2, RAVER1, RB1, RBBP4, RBBP6, RBBP7, RBFA, RBFOX2, RBM10, RBM12, RBM14, RBM14-RBM4, RBM15, RBM17, RBM19, RBM22, RBM23, RBM25, RBM26, RBM27, RBM3, RBM39, RBM4B, RBM7, RBM8A, RBMX, RBMX2, RBPMS, RCC2, RCN1, RCN2, REPS1, RFC2, RFC4, RFC5, RHEB, RHOT2, RICTOR, RIF1, RING1, RIOK1, RIOK2, RIOK3, RIOX1, RMDN3, RNASE2, RNASEH2A, RNASET2, RNF113A, RNF2, RNF213, RNPS1, RO60, ROBO3, RP9, RPA1, RPA3, RPL10, RPL10A, RPL11, RPL12, RPL13, RPL14, RPL17-C18orf32, RPL18, RPL18A, RPL19, RPL21, RPL22, RPL23, RPL23A, RPL24, RPL27, RPL27A, RPL29, RPL3, RPL30, RPL31, RPL35, RPL37A, RPL38, RPL4, RPL5, RPL6, RPL7A, RPLP0, RPLP1, RPLP2, RPN1, RPN2, RPS10-NUDT3, RPS11, RPS12, RPS13, RPS15, RPS16, RPS17, RPS2, RPS21, RPS23, RPS24, RPS26, RPS28, RPS3, RPS3A, RPS4X, RPS6, RPS6KA1, RPS6KA3, RPS7, RPSA, RPTOR, RRBP1, RREB1, RRM1, RRM2, RRP1B, RSAD1, RSRC1, RSRC2, RTCA, RTCB, RTF1, RTN3, RUVBL1, RUVBL2, RWDD1, RYBP, RYR3, S100A11, S100A12, S100A7, S100A8, S100A9, SACK1E, SACK1G, SAE1, SAFB, SAFB2, SAMHD1, SAP130, SAP30, SAP30BP, SAP30L, SAR1A, SARS1, SARS2, SART1, SAV1, SBNO1, SBSN, SCAF11, SCAF4, SCAF8, SCO2, SCRIB, SDAD1, SDE2, SDF2, SDF2L1, SDF4, SDHA, SDHB, SEC24C, SEC63, SEL1L, SEL1L3, SELENOH, SEPHS1, SERBP1, SERPINA1, SERPINB1, SERPINB12, SERPINB3, SERPINB6, SERPINH1, SET, SF3B2, SF3B3, SF3B4, SF3B5, SFN, SFPQ, SFSWAP, SFTPD, SGPL1, SHMT2, SIN3A, SIN3B, SINHCAF, SKIC2, SKIC3, SKIC8, SKP1, SLBP, SLC1A5, SLC25A10, SLC25A11, SLC25A13, SLC25A3, SLC25A5, SLC25A6, SLC3A2, SLFN11, SLIT2, SLU7, SMARCA5, SMARCC1, SMC1A, SMC2, SMC3, SMC4, SMG6, SMPD4, SNIP1, SNRNP200, SNRNP27, SNRNP40, SNRNP70, SNRPA, SNRPC, SNRPD1, SNRPD2, SNRPD3, SNRPE, SNRPF, SNRPG, SNRPN, SNU13, SNW1, SOD1, SON, SORBS3, SPART, SPC24, SPEN, SPNS1, SPOUT1, SPRR2E, SPTAN1, SPTBN1, SPTBN2, SPTLC1, SPTLC2, SQOR, SREK1, SREK1IP1, SRFBP1, SRP9, SRPK1, SRPRA, SRRM1, SRRM2, SRRT, SRSF1, SRSF10, SRSF2, SRSF3, SRSF4, SRSF5, SRSF6, SRSF7, SRSF9, SS18, SSB, SSBP1, SSR4, SSRP1, ST13, STATH, STEEP1, STIP1, STK10, STK24, STK26, STK4, STMN1, STOML2, STRAP, STT3A, STX17, SUB1, SUCLA2, SUCLG1, SUCLG2, SUDS3, SULT1A1, SUMO2, SUPT16H, SUPT4H1, SUPT5H, SUPT6H, SYMPK, SYNCRIP, TACO1, TAF1, TAF10, TAF15, TAF2, TAF4, TAF6, TAF7, TAF8, TAF9, TAGLN2, TAOK2, TARDBP, TARS1, TASOR, TBC1D10B, TBC1D15, TBC1D9B, TBCD, TCEAL2, TCOF1, TCP1, TDP1, TELO2, TF, TFAM, TFDP1, TFIP11, TGM3, THADA, THEM6, THOC1, THOC2, THOP1, THRAP3, TIA1, TIMM13, TIMM44, TIMM50, TIPRL, TJP1, TJP2, TK1, TKT, TM9SF1, TMA16, TMEM165, TMEM209, TMEM222, TMEM263, TMLHE, TMOD1, TMOD2, TMOD3, TMPO, TMT1A, TMX3, TNFAIP8, TNIK, TNPO3, TNRC18, TOM1, TOP1, TOP2A, TOP2B, TOR1A, TOR1AIP2, TP53BP1, TPI1, TPM1, TPM3, TPM4, TPP1, TPR, TPT1, TRA2A, TRA2B, TRAP1, TRAPPC4, TRIM28, TRIP13, TRIP6, TRIR, TRIT1, TRMT10A, TRMT10C, TRMT112, TRMT2A, TSN, TSPYL1, TSPYL2, TSR1, TSR2, TSR3, TTC14, TTC27, TTI1, TTR, TUBA1A, TUBA1B, TUBA1C, TUBA8, TUBAL3, TUBB, TUBB2A, TUBB2B, TUBB3, TUBB4A, TUBB4B, TUBB6, TUBB8, TUBG1, TUBGCP2, TUBGCP3, TUFM, TWSG1, TXN, TXNDC12, TXNRD1, TYMS, U2AF2, U2SURP, UBA2, UBAP2L, UBE2E1, UBE2E2, UBE2G2, UBE2O, UBE2Z, UBE3C, UBP1, UBQLN2, UBR1, UBR4, UBR5, UBTF, UBXN1, UGGT1, UGT2B10, UMPS, UNC45A, UNK, UQCRC2, USP11, USP30, UTP25, VAT1, VBP1, VCP, VIM, VMP1, VPS13C, VPS4A, VPS4B, VPS53, VRK3, VSIG8, VWA8, WARS1, WBP11, WBP4, WDR12, WDR33, WDR44, WDR55, WDR6, WDR70, WDR77, WDR82, WDR83, WDTC1, WNT7B, WRNIP1, WTAP, XPC, XPO1, XPO5, XPOT, XRCC1, XRCC5, XRCC6, YARS1, YBX1, YBX3, YLPM1, YPEL5, YTHDC1, YTHDF2, YWHAB, YWHAE, YWHAG, YWHAH, YWHAQ, YWHAZ, ZC3H13, ZC3H18, ZC3H4, ZCCHC17, ZCRB1, ZG16B, ZNF207, ZNF24, ZNF281, ZNF318, ZNF326, ZNF395, ZNF512, ZNF541, ZNF629, ZNF672, ZNF704, ZNF768, ZRANB2, ZSWIM8, ZW10, ZYX

Column: media-2.xlsx-ARID4A-TABLE_S2G
Genes (1137): AARS1, AASDH, AATF, ABCF1, ABHD14B, ACAA2, ACADM, ACAT1, ACAT2, ACBD3, ACIN1, ACO2, ACTA2, ACTB, ACTC1, ACTL6A, ACTN1, ACTN4, ACTR1A, ACTR1B, ACTR2, ADAMTSL2, ADD1, ADISSP, ADNP, ADSS2, AFF4, AHCYL1, AHCYL2, AHNAK, AHSA1, AIDA, AIFM1, AIMP1, AIMP2, AIP, AKAP12, AKAP17A, AKR7A2, ALDH18A1, ALDH1B1, ALDH2, ALDH7A1, ALDOA, ALG13, ALKBH5, ANP32A, ANP32B, ANP32E, ANXA2, ANXA5, ANXA6, AP3B1, AP3D1, AP3M1, AP3S1, APEX1, APIP, APRT, AQR, ARF1, ARF5, ARG1, ARID1A, ARID4A, ARID4B, ARK2N, ARL2, ARL6IP4, ASNS, ATE1, ATIC, ATP5F1A, ATP5F1B, ATP5IF1, ATP5PD, ATRX, ATXN2, BAG4, BASP1, BAX, BCCIP, BCKDHA, BCLAF1, BLMH, BLOC1S3, BOLA2B, BOP1, BRD2, BRD3, BRD3OS, BRD4, BRMS1, BRMS1L, BRPF1, BTF3, BTF3L4, BUD13, BZW2, C11orf58, C12orf43, C12orf57, C1QBP, C1orf35, C1orf52, C2orf68, C3, CAAP1, CACTIN, CACYBP, CAD, CALM2, CALML5, CALR, CALU, CAND1, CANX, CAPNS1, CAPZA1, CAPZA2, CAPZB, CARHSP1, CBLL1, CBR1, CBX1, CBX2, CBX3, CBX4, CBX5, CC2D1A, CC2D2B, CCAR2, CCDC43, CCDC50, CCNK, CCNT1, CCT2, CCT3, CCT4, CCT5, CCT6A, CCT8, CDC37, CDC42BPA, CDK1, CDK11B, CDK12, CDK5, CDV3, CEBPZ, CENPF, CETN2, CETN3, CFAP20, CFDP1, CFL1, CHCHD4, CHD1, CHD4, CHD8, CHTOP, CIRBP, CIRSR, CIZ1, CKB, CKMT1A, CLASP2, CLASRP, CLINT1, CLNS1A, CLPX, CLTA, CLTB, CLTC, CNBP, CNP, COA6, COIL, COXFA4, CPSF1, CPSF2, CPSF3, CPSF4, CPSF6, CPSF7, CPT2, CPVL, CREB5, CRKL, CS, CSE1L, CSNK2A1, CSNK2A2, CSNK2B, CSTB, CSTF2, CTH, CTNND1, CTPS1, CTSB, CTSC, CTTN, CUL4B, CUTA, CWC15, CWC27, CWF19L2, DARS1, DAZAP1, DBN1, DCAF16, DCAF7, DCD, DCP1A, DCP2, DCTN2, DCTPP1, DCXR, DDB1, DDX1, DDX10, DDX17, DDX19B, DDX21, DDX39B, DDX3X, DDX41, DDX42, DDX46, DDX5, DECR1, DEK, DENR, DFFA, DGKZ, DHX15, DHX16, DHX38, DHX8, DHX9, DIDO1, DIP2A, DKC1, DLAT, DLD, DLST, DNAJA1, DNAJA2, DNAJB11, DNAJB6, DNAJC10, DNAJC21, DNAJC8, DNAJC9, DPF2, DPY30, DPYSL2, DR1, DRAP1, DROSHA, DSG1, DSG2, DSP, DTD1, DUT, DVL2, DYNC1H1, DYNC1I2, DYNC1LI1, DYNC1LI2, DYNLL1, DYNLL2, DYNLRB1, ECHS1, ECI1, EDC4, EDEM3, EDF1, EEA1, EED, EEF1A1, EEF1A2, EEF1B2, EEF1D, EEF1E1, EEF1G, EEF2, EFTUD2, EIF1, EIF1AD, EIF1AX, EIF2B3, EIF2S1, EIF2S2, EIF3A, EIF3B, EIF3C, EIF3D, EIF3E, EIF3F, EIF3G, EIF3I, EIF3L, EIF4A1, EIF4A2, EIF4A3, EIF4B, EIF4EBP1, EIF4G1, EIF4H, EIF5, EIF5A, EIF5B, EIF6, ELAVL1, ELL, ELOA, ELOB, ELOC, ELOF1, EMD, ENAH, ENO1, ENO2, EPB41L2, EPPK1, EPRS1, ERC1, ERCC1, ERH, ERICH1, ERP29, ERP44, ESD, ESF1, ETFA, ETFB, EZR, FAHD2A, FAM120A, FAM133B, FAM50A, FARP2, FASN, FBL, FBN1, FBN2, FBXO3, FECH, FERMT2, FH, FHL1, FIP1L1, FKBP4, FLNA, FLNB, FMR1, FRA10AC1, FTSJ3, FUBP1, FUBP3, FUCA1, FUCA2, FXR1, FXR2, GALK1, GANAB, GAPDH, GARRE1, GART, GATA6, GATAD2B, GCFC2, GDI2, GEMIN7, GGCT, GGH, GIGYF2, GLO1, GLOD4, GLRX5, GLYR1, GM2A, GMPS, GNB1, GNL1, GOLGB1, GOT2, GPALPP1, GPATCH1, GPATCH2, GPATCH8, GPI, GPKOW, GPRASP2, GPX1, GPX4, GRHPR, GRN, GRWD1, GSN, GSPT1, GSR, GSTO1, GSTP1, GTF2A1, GTF2E1, GTF2E2, GTF2F1, GTF2F2, GYG1, H1-10, H1-2, H2AC11, H2AC18, H2AC6, H2AX, H2AZ1, H2BC17, H2BC18, H3C14, H3C7, H4C16, HADH, HAGH, HAX1, HDAC1, HDAC2, HDGF, HDGFL2, HDGFL3, HECTD3, HECW2, HEXB, HEXIM1, HIBADH, HINT1, HIRIP3, HMGA1, HMGA2, HMGB1, HMGB2, HMGB3, HMGN5, HMGXB4, HNRNPA0, HNRNPA1, HNRNPA2B1, HNRNPA3, HNRNPAB, HNRNPC, HNRNPD, HNRNPDL, HNRNPF, HNRNPH2, HNRNPH3, HNRNPK, HNRNPLL, HNRNPM, HNRNPU, HNRNPUL1, HOXC10, HP1BP3, HPD, HPRT1, HSBP1, HSD17B10, HSP90AA1, HSP90AB1, HSP90B1, HSPA1B, HSPA2, HSPA4, HSPA8, HSPA9, HSPB1, HSPD1, HSPE1, HTATSF1, HYOU1, IARS1, IARS2, IBA57, IDH3A, IFRD1, ILF3, IMPDH2, INA, ING1, ING2, INTS3, IPO5, IPO7, ISOC2, JMJD6, JPT1, JUP, KARS1, KAT7, KATNB1, KCMF1, KCTD15, KDM1A, KDM3B, KHDRBS1, KHSRP, KIF5B, KLHDC4, KPNA1, KPNA2, KPNA3, KPNB1, KPRP, KRI1, KTN1, LARS1, LBR, LDHA, LDHB, LENG8, LGALS3BP, LGMN, LIMK2, LMNB1, LMNB2, LOC102724023, LOC102724594, LRRC47, LSG1, LTA4H, LTV1, LUC7L, LUC7L2, LUC7L3, MACROD1, MAGOH, MANF, MAP1B, MAP2K2, MAP4, MAPRE1, MARCKS, MARCKSL1, MAT2A, MAX, MCCC2, MCM2, MCM3, MCM4, MCM5, MCTS1, MDH1, MDH2, MEAF6, MED1, MED4, MED9, METTL3, MFAP1, MICU2, MIER1, MIF, MLLT11, MMP24OS, MRFAP1, MRPL12, MRPS31, MRPS35, MRTO4, MSH2, MSH6, MSI2, MSRB2, MTHFD1, MTHFD2, MTPN, MTREX, MYCBP, MYH10, MYH11, MYH14, MYH9, MYL12A, MYL12B, MYL6, MYL6B, MYO1B, MYO1C, MYO1D, MYO1E, MYO5A, MYO6, NAA10, NAA15, NACA, NACA2, NAF1, NAMPT, NAP1L1, NASP, NCBP1, NCBP2, NCBP3, NCOA5, NDUFA5, NDUFA8, NDUFAB1, NDUFS2, NDUFS3, NEFL, NEFM, NELFB, NELFCD, NELFE, NFS1, NHERF1, NIPSNAP1, NIPSNAP2, NIT1, NKAP, NKAPD1, NKTR, NME1, NME1-NME2, NMT1, NOC4L, NOL10, NOLC1, NONO, NOP14, NOP56, NOP58, NOPCHAP1, NPM1, NRDE2, NSF, NSRP1, NSUN2, NT5DC2, NTPCR, NUBP2, NUCKS1, NUCLEOLIN, NUDC, NUDCD1, NUDT21, NUDT5, NUFIP2, NUMA1, NUP133, NUP160, NUP93, OAT, OCLN, OGDH, OLA1, OXCT1, P3H1, P4HA1, P4HA2, P4HB, PA2G4, PABIR2, PABPC1, PABPC4, PACSIN2, PAGR1, PALLD, PAPOLA, PAPSS1, PARP1, PARS2, PAWR, PAXBP1, PCBP1, PCBP2, PCBP3, PCID2, PCMT1, PCNA, PDAP1, PDCD10, PDCD4, PDCD6, PDHB, PDIA3, PDIA4, PDIA6, PDK3, PDS5B, PEBP1, PEG10, PELO, PEPD, PEX19, PFAS, PFKL, PFN1, PFN2, PGAM1, PGD, PGK1, PHAX, PHB2, PHF23, PHF5A, PHF6, PHGDH, PIH1D1, PIN1, PIN4, PIP4K2A, PIP4K2B, PIP4K2C, PITHD1, PKM, PLEC, PLOD1, PLOD3, PLS1, PLS3, PM20D2, PNP, POLD2, POLD3, POLDIP2, POLR1F, POLR2E, PPA1, PPA2, PPAN-P2RY11, PPIA, PPIB, PPIF, PPIG, PPIH, PPIL1, PPIL3, PPIL4, PPM1G, PPP1CB, PPP1R11, PPP1R12A, PPP1R7, PPP1R8, PPP2CA, PPP2R1A, PPT1, PQBP1, PRDX1, PRDX2, PRDX3, PRDX4, PRDX5, PRDX6, PRKAR2A, PRKCSH, PRKDC, PRKRIP1, PRMT1, PRMT5, PRP4K, PRPF38A, PRPF38B, PRPF4, PRPF40A, PRPF6, PRPF8, PRPS1, PRPSAP2, PRRC2A, PSAP, PSAT1, PSIP1, PSMA1, PSMA3, PSMA5, PSMA7, PSMB6, PSMC1, PSMC3, PSMC4, PSMC6, PSMD10, PSMD2, PSMD9, PSME3, PSME3IP1, PSPC1, PTBP1, PTGES3, PTMA, PTPN11, PUF60, PUS1, PYCR1, QTRT2, RABL6, RACK1, RAD23A, RAD23B, RAE1, RALBP1, RANBP1, RANBP3, RARS1, RAVER1, RBBP4, RBBP6, RBBP7, RBFA, RBM10, RBM12, RBM14, RBM14-RBM4, RBM15, RBM17, RBM19, RBM20, RBM22, RBM23, RBM25, RBM26, RBM3, RBM39, RBM4B, RBM8A, RBMX, RBMX2, RCC2, RCN1, RCN2, RCOR1, RIF1, RING1, RIOK1, RIOK2, RNASET2, RNF113A, RNF2, RNPS1, RO60, RP9, RPA1, RPA3, RPL10, RPL12, RPL13, RPL14, RPL17-C18orf32, RPL18A, RPL22, RPL23, RPL23A, RPL24, RPL29, RPL3, RPL38, RPL5, RPLP0, RPLP1, RPLP2, RPS11, RPS12, RPS2, RPS21, RPS28, RPS3, RPS6KA1, RPS6KA3, RPSA, RREB1, RRM1, RRM2, RRP1B, RSRC1, RSRC2, RTCA, RTF1, RTRAF, RUVBL1, RUVBL2, RYBP, S100A11, S100A7, S100A8, S100A9, SACK1E, SACK1G, SAFB, SAFB2, SAP130, SAP18, SAP30, SAP30BP, SAP30L, SART1, SBNO1, SCAF4, SCAF8, SCFD1, SDAD1, SDE2, SDHA, SEC24C, SEC63, SELENOH, SEPHS1, SERBP1, SERPINH1, SET, SF1, SF3B2, SF3B3, SF3B4, SF3B5, SFPQ, SFSWAP, SIN3A, SIN3B, SINHCAF, SIRT1, SKIC8, SKP1, SLBP, SLC25A5, SLC25A6, SLC3A2, SLIT2, SLU7, SMARCA5, SMARCC1, SMARCD1, SMARCD2, SMARCE1, SMC4, SMG6, SMU1, SNIP1, SNRNP200, SNRNP27, SNRNP40, SNRNP70, SNRPA, SNRPC, SNRPD1, SNRPD2, SNRPD3, SNRPE, SNRPF, SNRPG, SNRPN, SNW1, SOD1, SON, SPOUT1, SPTAN1, SPTBN1, SPTBN2, SREK1, SREK1IP1, SRP9, SRRM1, SRRM2, SRRT, SRSF1, SRSF10, SRSF2, SRSF3, SRSF4, SRSF5, SRSF6, SRSF7, SRSF9, SS18, SSB, SSBP1, SSRP1, ST13, STEEP1, STIP1, STK24, STK26, STMN1, STOML2, STRAP, SUB1, SUCLG1, SUDS3, SULT1A1, SUMO2, SUPT16H, SUPT4H1, SUPT5H, SYNCRIP, TACO1, TAF10, TAF15, TAF2, TAF4, TAF8, TAF9, TAGLN2, TAOK2, TARDBP, TBC1D10B, TCEAL2, TCOF1, TDP1, TFAM, TFIP11, THOC1, THOC2, THOC5, THOC6, THRAP3, TIMM13, TIMM44, TIMM50, TIMM8A, TJP1, TKT, TMA16, TMEM222, TMLHE, TMOD1, TMOD2, TMOD3, TMPO, TNIK, TNRC18, TOM1, TOP1, TOP2A, TOP2B, TP53BP1, TPI1, TPM1, TPM3, TPM4, TPP1, TPR, TRA2A, TRA2B, TRAP1, TRAPPC4, TRIM28, TRIP13, TRIP6, TRIR, TRMT10A, TRMT112, TSR1, TSR2, TSR3, TTC14, TTI1, TUBA1A, TUBA1B, TUBA1C, TUBA8, TUBAL3, TUBB, TUBB2A, TUBB2B, TUBB3, TUBB4A, TUBB4B, TUBB6, TUBB8, TUBG1, TUFM, TWSG1, TXN, TXNDC12, TXNRD1, U2AF2, U2SURP, UBA2, UBAP2L, UBE2E1, UBE2E2, UBE2O, UBE2Z, UBP1, UBQLN2, UBTF, UGGT1, UTP25, VAT1, VBP1, VCL, VCP, VIM, VPS4A, VPS4B, VRK3, WARS1, WBP11, WBP4, WDR12, WDR33, WDR44, WDR70, WDR77, WDR82, WNT7B, WTAP, WWP2, XPO1, XRCC1, XRCC5, XRCC6, YARS1, YBX1, YBX3, YLPM1, YPEL5, YTHDC1, YTHDF2, YWHAB, YWHAE, YWHAG, YWHAQ, YWHAZ, ZC3H13, ZC3H18, ZC3H4, ZCCHC17, ZMYND8, ZNF207, ZNF24, ZNF326, ZNF672, ZNF768, ZRANB2, ZYX
